Paper: PMC10995307
Gene lists read by software from the paper's tables and supplementary files (Rummagene). Names were converted to human gene symbols, whatever the organism studied; row order is not kept.

Column: fphar-15-1347882.nxml-TABLE_5-Gene_1
Genes (8): AKT2, PRKCA, TP53, CASP3, AKT1, STAT3, PRKCG, PTK2

Column: fphar-15-1347882.nxml-TABLE_5-Gene_2
Genes (16): CASP3, BCL2L1, PRKCG, BAX, AKT1, NFKB1, STAT3, PTEN, MAPK12, BCL2, AKT2, PRKCA, KRAS, CASP9, PTK2, PRKCB
